Source: Rummagene, which extracts columns of genes from supplementary tables. Genes are given as human symbols even where the study used another organism, and not in the table's order.

Genes (2296): VPS33B, PIP4K2A, MT2A, CDH11, RAB5IF, ATP2B4, SPATA2, RNF125, NRM, PLPP3, KREMEN1, FIRRM, NCF4, LPIN2, TLE4, PSMB9, H2BC21, SRD5A3, NID1, DAG1, ZHX2, TIMM13, EID1, PSMD2, CMTM6, ANKRD13C, NLGN4X, RBP4, MGME1, CDC20, ERGIC3, C3orf80, GTF3A, GRB14, INAFM2, MAP1LC3B, PARP9, IMP3, PELI2, POMT1, FOXA2, EGR1, MTG2, UCHL1, LTBP1, CLSPN, NKAIN2, ZNF227, KLF1, PVR, KDM6A, HBQ1, MYBL2, SMIM20, LST1, NBPF19, MCTP1, RAB3C, PLIN2, LETMD1, TSPAN33, CCL2, PLCB2, TOM1, ERMAP, ZBTB38, OR4K13, TRMT6, RPS6KC1, STARD10, GJB2, CTSB, EGLN3, DOCK4, TRERF1, RCN1, NANP, LZIC, TRAM2, FIP1L1, ARRB1, ATP7A, CYBC1, CTPS1, FTL, P4HB, ASNS, SDHC, ARHGAP30, B4GALNT4, ZNF346, DYNLT5, EFCAB14, PWWP3B, PEDS1-UBE2V1, LPIN1, NRROS, H3C11, OSBP2, NHSL1, ZNF30, DDIT4, LRRCC1, GNG12, GABRB3, H4C1, TTLL7, TSPAN14, LRMDA, SLAMF6, B3GNT5, NELFCD, CAV1, LBH, ZNF804A, ASAH2B, GCSAML, ID3, AK4, PIGO, DCAF7, VPS13C, TIGAR, SLC17A9, KLHDC8B, TXNIP, NDFIP2, EIF3I, CTCFL, DIDO1, CA8, ARHGAP21, DNAJB4, NTRK3, GCSH, PGAP6, IFT122, DOP1B, RORA, ZPLD1, VAT1, SEL1L, TRIM22, GTSE1, SGTB, GAPVD1, SPTBN2, FASN, TMEM273, PRPF6, CRTC3, ACP5, FADS3, STRIP1, ZFYVE9, FAM171B, HMCN1, ARHGEF5, RNPC3, HECTD3, GALNS, TMEM43, NT5DC4, ZC3H12C, FGFR1, SLFN11, TMEM51, F2R, TMX3, TPSD1, SERPINI1, GPBP1L1, SNX9, APBB2, RAB6B, CMPK2, TAP1, NSUN4, SPTA1, AQP3, WASHC5, GP6, THBS2, FLI1, BCL10, HYLS1, OCLN, WBP1L, MSI1, CTSL, TRIQK, AKAP19, PPARD, FAM216A, GALE, ITPRID2, NLN, OSBPL2, PTPRS, SERINC3, FCGRT, GPR155, ZNF708, VAPB, PCED1B, VPS4B, MLF1, DIMT1, CRYZ, FBXO45, CDC25C, NKD2, BCL6, NNMT, USP19, MRPS12, PYCR1, ZNF562, GYG2, HEY2, RPF1, ZCCHC17, SAMD3, ERP27, RFC4, ZNF43, PHACTR2, MAN1A1, S100A10, NKX2-8, TMEM212, ANXA11, CYYR1, CDCA8, EPCAM, PPP1R9B, ARFGEF2, MCCC1, LAT, TNNT1, LDOC1, OSBP, MYO5A, TAF12, STING1, ELOA, KLF6, ARRDC2, GSN, CRIM1, MXI1, ING1, SACK1B, DHRS11, BMP6, FAM178B, SACK1A, ANKRD9, SEPHS2, PFDN4, DCAF1, METRNL, PGR, NAA11, FREM1, RASSF2, CLN8, PAG1, EHD1, H2AC21, NDUFS5, SLC44A2, HEATR6, ZNF841, HLA-DRA, ZNF85, TNFRSF10A, PKIA, BABAM1, GSDMC, PIK3R6, SHISA6, FAM111B, KIZ, ADISSP, NBAS, NDC1, TMEM50B, TFPI, NET1, RAB31, LRP11, FOXRED1, BPHL, PIM1, STK40, KRTAP16-1, CCDC141, UBXN7, YWHAB, DLGAP1, PLEKHO1, TEX2, CXCR4, CORO1C, INPP4B, PFDN5, LCP2, PXN, SLC38A6, TRIB3, INPP5D, TMEM141, LYAR, DAPP1, FOXO4, SNX19, RNF19B, TNFSF10, SQSTM1, HNRNPLL, CECR2, TPX2, CD59, LRRC45, PLEKHA6, LDB2, ZNF426, DENND5B, CD69, IFIT3, SLCO2B1, TLK2, OTOG, NRIP1, RHD, MFNG, FHIP1B, RHEX, SLC25A24, GALNT2, TMEM123, PPIH, LIPA, INTS6, HMGN1, LSS, LIPH, TRAP1, STX5, FAM76B, ITGA2B, CLIP1, BRD2, TARBP1, CX3CR1, RNF114, NAIP, PGD, ATXN1, WLS, NCAPD2, MED4, U2SURP, SNX10, NCOA7, STARD13, LYRM1, GTF3C6, GNA13, VAV1, KDR, LONRF3, BIN2, BNIP3L, DST, ACAA2, ZNF260, IGF2BP1, GPT2, GAGE12D, NFATC1, ZHX1, LPL, ALDH1A1, CSNK2A1, RPS21, WFIKKN2, SMR3B, FNBP1, OR2L13, PDIA3, PTPN3, STC1, SYVN1, RNF220, DUSP1, PKN2, HEMGN, CDH18, CCNG2, FAM131A, CDC42SE2, H2BC17, ADCY2, ACOT8, COPS8, FILIP1L, APBB1IP, GATA1, CBX1, GTF2A1, PAXBP1, TMEM135, YOD1, GDF3, TUBAL3, OSER1, LPAR6, GNG11, RAVER2, GSTM2, KLRC3, SMIM12, CDH12, PLCL1, TTC7B, TRNAU1AP, ZYG11B, HBS1L, GOLGA8N, ICOS, NR4A2, RAB13, MGMT, RPN2, ZNF780A, ANKRD36, CARS1, DBT, EML5, PRTG, ITGAM, ATP10A, RBM46, ANKRD10, PLOD2, MACO1, SOS1, CD68, SRC, HMBS, ENTPD6, ZRANB1, CD160, H2AC6, PRR23E, EIF4E3, CELF2, AXL, PDIK1L, MFHAS1, FXR2, SLC9A9, NR4A1, RNF145, JAZF1, POTEB, UPF1, B4GALT5, EMC3, EVL, SLC2A1, MKNK1, ATP6V0B, EIF4G3, CA2, CILK1, KIF21A, DFFB, RSU1, PPIB, YRDC, IRAG2, CYP1B1, TM4SF1, C20orf96, FNIP2, TRHDE, NUP107, DDX27, TESPA1, XAF1, PPP1R18, ZMYND8, GTSF1, PHLPP1, DBNDD2, SLC25A45, H4C13, LRRC49, CCDC74A, TSPAN9, RAB37, DMD, ZC3H13, ETV6, C1orf21, RHAG, SAMSN1, TMEM26, NDUFS7, ZNF613, MANEA, PARP8, IL1B, DZIP1, IER3, RSAD2, CDON, PRKCA, KHDRBS3, OLIG2, CPA3, B4GALT2, KNTC1, DSN1, HMGCS1, PCDHB8, ETS2, INO80C, MIS18A, FNBP1L, TNFAIP1, SOD1, VPS25, VPS11, GAMT, DENND2D, SYPL1, ITGB5, BCL2L11, SNRNP48, ZNF469, RFLNB, ZNF217, GYPC, NOTCH2, ELOF1, ARHGEF3, DHRS4L2, AP1S2, EMP3, YPEL5, GAS2L3, NUP210, POTEC, PCYT1A, MTO1, CPVL, ADD1, RPL5, DHX35, ZNF532, CDC42, ANKRA2, CLCN5, FLII, FOXJ3, ZRANB2, DDIT3, PDE3A, MFN1, IGFBP5, PI4K2A, DHCR7, PIGU, GADD45A, SESN3, CD109, NCOA6, ERVMER34-1, DPM1, UBE2V1, CR1, QPCT, CHAC1, WDR19, SCN9A, IL12RB1, TBC1D23, TMEM14C, ACADM, ST6GAL1, SNRPB2, RNF5, HTR1F, NUCB2, IL1RAPL1, SERPINE2, TRPC4AP, MYO6, IFNAR2, ATG9A, NSFL1C, CACNA2D4, RBPMS2, ZNF792, SULT1A2, NOP14, USP28, BTG2, SDC3, MT1F, PDGFD, SCGB3A2, STOML2, SHROOM4, SGK1, ATP1B4, FCER1A, CT83, GNPDA1, LEKR1, SLC25A26, LRIG1, CLEC2B, ZNF672, HSDL2, ABCG2, RAB11FIP1, TAS1R1, MDGA2, F11R, ABHD16A, NDN, DIXDC1, RSRP1, RPAP2, SPNS1, GABARAP, IGF2BP3, GABBR1, HS3ST3B1, KLF12, LPCAT2, LRIF1, MBNL2, LRCH3, OR4K17, HEY1, RAB27B, SLC35D2, ELMOD3, TBC1D15, TCF20, NDUFAF2, CNIH3, RAB38, GSS, METTL15, SPATS2, CNTROB, SLC9A8, SLC24A3, POLE4, SUPT3H, PDE9A, GID8, COG3, PSMB8, RASSF8, APOE, CAPRIN2, APOL1, SLC9A2, RALA, KIT, ANKRD40, COQ10B, HSPG2, SGIP1, QNG1, GATB, YARS1, MAGEC2, CD38, PMAIP1, KLHL12, DARS2, DLG1, RAI14, MAPRE1, ALCAM, IFT57, CAPG, RTN4, ANAPC13, PEX14, BAG3, NRAS, UPF3A, TSPAN13, PTPN13, DSCC1, BTBD3, FOXP1, AKR1C3, GLDC, LTF, PTMS, BRINP3, AAR2, MTHFR, PLPP4, MAGEA2, TUBGCP5, GAB3, PCDHB16, CD63, FAM53C, PTPN22, SPRR2A, ERAL1, MOB3B, SLC22A17, ELP3, TMEM106A, TINAG, DUSP22, PCDHB9, GNB5, ELOVL2, ACSM3, ARHGAP24, DENND5A, TAP2, APP, JADE2, MAP3K5, WDR18, OGFR, DCTN2, GABRG2, RAPH1, PROS1, MLC1, S100A11, WASF2, ECE1, ARFGAP3, MANEAL, NINJ2, MED8, CRISP3, GINS1, SAMD9, LUM, ZNF697, SLC2A5, MAP1LC3C, ZNF667, NRGN, DMC1, CFAP161, CBFA2T2, DNAJC12, RFK, BRCA2, SEMA6A, IL6, SPIN1, NCBP2, RNF180, PPA1, ARRDC4, FDFT1, DUX1, RALGAPA2, GSTM4, SNRPA1, TMEM163, COBL, CABLES2, JUNB, HSD17B12, SLC37A2, CCDC112, MFSD6, FHAD1, RBM39, POTEF, ZNF492, TCTN2, KCNE3, MAVS, CYP1A2, ABHD5, RB1, PCDHB6, PDLIM2, LRRN3, PRKAR2A, DDAH1, AGAP2, SUSD5, CIRBP, TRAF6, TIPARP, CCND1, JAKMIP2, MPP1, MT1G, NDUFAF3, SORCS1, AASDHPPT, H1-0, MFSD6L, AHR, ATPAF1, BHLHE40, ZBTB14, SULF1, NDUFB8, RBM38, AMIGO2, GRAP2, CREB3L2, APOBR, PHOSPHO1, ARG2, HK1, CMTM7, BSDC1, PRPF38A, CLCN4, ZEB1, COA7, MBOAT2, FHIT, ITGBL1, PSMF1, RYBP, RAC3, IGFBP4, IL13RA2, BAP1, EDEM3, PIGA, SLC25A37, RNF122, NEK1, CNTN3, JUN, VAMP8, RGS9, TUT1, N4BP2, MCM8, CLCN3, OLFM1, VPREB1, ADRM1, CASD1, FBXO7, RGS5, DTD1, FAM20B, SLC7A8, STK39, SLC29A4, RAD54L, ZSWIM9, KAT6B, SLC25A46, GAS2L1, DNAJC8, TNFRSF9, PANK2, LCOR, MACIR, ARRB2, EPB42, SMIM26, TCF3, C12orf75, CLIC2, CYBA, NMT1, PRKAG1, TSPY3, H4C3, PDK1, NDOR1, LEO1, KANK2, CLIC4, CYSLTR1, HIPK2, C5orf47, LUC7L3, DOCK7, WWC3, ADGRG1, ID2, SPTLC2, ETHE1, GUCY1A2, SCIN, ALYREF, TSPY2, PEPD, NMD3, ADGRA2, CCR7, NCAM1, HPGDS, DNAJC6, FKBP7, GOLGA8R, IDH3G, XRN2, RHOBTB3, CFL1, EAF2, FZD5, ALAS2, SEMA4D, ARMH1, CLYBL, CASZ1, MAP1B, CXCL8, ID4, OR2B6, IL23R, ANXA3, RGS14, KDELR3, CD300A, KIF16B, TSKU, POTEI, HLA-F, DIAPH3, YBX1, MPP2, P4HA2, WHRN, PIEZO2, IL21R, NBEAL2, LCMT1, TMSB10, STAT5A, TLE5, COPZ1, ISYNA1, LASP1, SATB2, ZFP91, GOLGA7, IGF2R, DIO1, MT1E, GBA2, NUP155, POTEE, CPED1, CHFR, CNTNAP2, PLXNA1, BPTF, FOXL2NB, FAF1, ANKZF1, PPIE, STX16, PPP1R14A, PTPRF, NUDT4, FRMD4B, SH3BGRL3, S100A4, USP24, PAQR7, STAT5B, NPM3, MYL2, SNUPN, RLF, CD53, NUMBL, DUSP9, PM20D2, EPS8, SNTB1, SLA, FSCN1, ANGPT1, OR4C13, CRABP1, SNX25, HDC, ALOX5AP, CPNE3, RAB44, DOCK11, ESAM, FGD5, FRRS1, RADX, FABP5, LAT2, CD96, ISOC2, SMAD6, CTR9, RFX7, RIT1, SENP2, PLXDC2, SLC2A11, MGAM, PHLDA1, LPCAT1, KIF14, EEF1A2, ZNFX1, MEIS1, SPTBN1, MTFR1L, SLC40A1, DAGLA, NYNRIN, SPINT2, ABCB6, NEMP2, GBP4, MRPL49, PCDHB12, PLCG2, SPOP, PPP1R15A, GPR85, HBA2, APH1B, NUMA1, RRAGC, PAAF1, HEG1, S100A6, SMOX, PLPPR2, CRY2, GALNT13, RAP1B, CDHR1, OBI1, DDRGK1, LAMTOR3, DSTN, AURKA, CMTM3, TLCD1, JPH1, RTF2, SETBP1, CCDC171, CTDSPL, MSANTD4, OR2AT4, EPB41L4B, MAGEA3, UTP11, CFAP68, TAF7, IFT46, IGF1R, ZYG11A, BLVRB, CALB1, ELK1, TREML2, SYK, SLC66A1, POLR3F, TTC3, STK26, ARHGDIB, ARAP2, FOXK2, GLIPR2, MINDY2, MMP16, ARMCX6, ANPEP, NFS1, INSM2, FAM204A, ADGRL3, DSG2, LARP1B, RAD23A, BIN3, CALCOCO1, HACD4, OSBPL9, MBOAT1, OAZ1, H2AC11, CYB5A, MEX3D, MPRIP, ANK1, ROBO1, WDR45B, KCNMA1, CBR1, AKR1C1, FMN1, STAU1, DIPK1B, KMT2A, CTTN, PARVB, EXPH5, SLC36A4, PLCH1, AGO3, NPR3, ROMO1, TOMM34, SLC35F1, LIMCH1, NTS, GNAI1, YIPF4, NREP, TMEM71, TLR6, TRMT1, IQGAP1, MNS1, H1-5, ZNF844, TTC28, RBPMS, GIPC3, PTPN1, MDK, CORO1B, ACVR2A, UBE2K, AMY2A, COASY, CASP9, NRIP3, APOC1, SMIM10, FASTKD2, MTERF2, CASKIN2, CHN2, FNDC10, SLC25A30, ATF6, SELPLG, SFPQ, EPB41L3, NCKAP1L, TCP11L2, DYNC2H1, COLGALT1, HBEGF, PDE10A, H2AC8, LRP12, SLC35E2B, CAMSAP2, RTN4RL1, SYS1, KCTD9, ST3GAL2, HSPA5, FEZ1, TTPAL, ZNF467, NDRG1, S100PBP, RIOK3, ITGA4, GPR63, TM2D1, LDLRAP1, RFWD3, EPGN, LHFPL6, TM9SF4, SLC22A16, TP53INP1, MAB21L1, GTF2I, SULT1A1, TRIM44, SCML1, HSPA4L, ATG14, RNF144A, ACSL4, EIF2B3, TAF9B, GSDME, CPNE2, ASB3, TRMT61B, SIRAL2, KIAA1143, TMED5, AIG1, SKP2, NSMCE2, TMEM230, AMHR2, MTX3, LRP10, BICRAL, HJURP, ANKS1B, EEIG2, ETV5, CRHBP, SLC25A43, CFAP46, SLC25A42, XYLT1, SCMH1, PBX3, LRRC2, CEBPA, RHCE, PLCB1, TXLNA, SLC7A11, SIRPA, NXN, PLA2G4A, LRRC8D, CSRP1, H1-2, EHD2, RILPL2, MYCN, NT5C2, CD9, SPAM1, RIPOR1, KIAA0040, ICAM4, HBZ, CC2D1B, EFHC2, PLEKHG2, UBR3, NMU, IGSF11, NUDC, DPM2, AIF1, USP16, GPR174, POLD4, DYRK3, WDR48, NCOA3, TMEM203, MMP2, PRDM11, GTF2B, MGAT1, CYB5R3, C1orf52, KPNA6, NHEJ1, PIK3CG, CD84, INPP1, PAK2, AK5, TFDP2, TMX4, PDK2, RTCB, FCER1G, FAIM2, CLCN7, RBM5, PCNA, RAB8B, PTK2B, TSC1, MOV10, PPP1R2, IL10RA, CD200R1, TNFRSF10B, ZFP82, ZNF850, MICAL2, ARHGEF6, PRKAR2B, ZNF382, TSPY10, CIMAP3, DNTTIP2, PABPN1, DENND3, TSPY8, KEL, TACC1, SEC14L6, MRPS15, PTBP2, NFIB, STAMBPL1, CD44, IL33R, PRKCQ, CPS1, RGS1, SLC27A2, POLD3, IFI16, GABARAPL1, ALX1, MALT1, STRN3, HEPACAM2, IFITM3, FMO1, SERPINH1, WIPF1, NLRP14, LANCL1, EIF2AK2, RHOC, CDK5RAP1, ATRN, ENTHD1, PCDHB13, DAPK1, PARP1, EFNA3, ATP13A4, FOXG1, NOP16, GNL2, GBP2, S100A16, MEF2C, MBNL3, FSHB, SPATA12, ACTG1, SENP5, SLC25A27, DDC, BTN3A3, FAM111A, NMNAT1, SOHLH2, LAIR1, ZNF780B, MUC4, LGMN, ZNF711, NR2F1, KLF10, MORN4, MTIF3, SAMD5, SNX5, ITGB2, ATP8B4, HDX, AUNIP, RWDD2B, AVL9, EPB41, BCAR1, ID1, EEA1, UBE2H, ACTR5, TMEM59, GFOD1, HPGD, ANTXR2, LMO2, ZBTB43, CRNKL1, TRANK1, IER5, MBTD1, GABPA, GAB2, ZNF174, DIS3L, SVIL, USP18, EYA3, SLAIN1, ISM1, MYADM, UBE2L6, WASF3, WDR47, TMEM205, DGAT2, IGSF3, ADARB1, PTPDC1, NASP, VARS1, SHPRH, FBXL13, KIF2C, IFIT1, TBC1D20, ATP5ME, DNASE1L1, CLNS1A, ICAM2, ATP13A3, PHF11, CDC14A, ERI2, RBCK1, GCLM, DCAF16, JAK1, CTSE, RCBTB2, CRMP1, ARL4A, TMEM140, IL3RA, RAB27A, CRISPLD1, NBR1, CDC14B, ARHGAP15, STRIP2, RELL2, BMERB1, MYO1D, CTSD, LSAMP, PEDS1, ZNF730, VPS26B, MTMR4, KLHL6, MPV17L, SIGLEC12, DYRK4, MRPL57, RXFP1, SLC43A3, ZNF143, NT5E, RRBP1, TMEM91, PTPN23, POTEA, TMEM164, EIF5A2, TDRD3, LY6G6C, SMYD3, NEFM, MVB12B, NHSL3, ATP6V0C, PMP22, IL6ST, CCR4, FUT4, GALNT17, PALLD, TRAPPC3, LRRC41, MANF, NFYA, PRKN, CASP8AP2, MCL1, ZNF628, CDS2, PRKACB, FPGT, ARHGAP18, GCA, SMIM21, ASXL2, NDRG3, OPTN, NINJ1, PTPRK, SLC25A13, SERPINB9, RAE1, USP48, RGS18, MAPRE3, MRAP2, ITCH, PPP1R3B, NUP188, GNE, FKBP14, PLBD2, ADSS2, G0S2, IL5RA, EPHB1, MTIF2, ATG7, PGBD2, STK35, ERRFI1, NRAP, ACSS2, SMARCD2, SH3BGRL, DPYSL2, RTKN2, ADAM22, WSB2, PON1, GOLIM4, SGCZ, PCDHB4, SMAP2, SLC29A1, ARHGAP12, H1-4, NUP62CL, TGM2, IL9R, MFN2, H3C1, SASS6, DPAGT1, DFFA, IDH3B, ITPA, MAD2L2, ORC3, ZSWIM3, ZSWIM1, OTUD5, GNAS, LRRC3B, PDLIM5, GMFG, HCST, TMPRSS15, AGL, GPAT4, HLA-E, VWDE, SACK1D, PLEKHH1, AKAP8L, STK4, HIVEP2, IGSF10, HSDL1, TTC38, TTC39C, DCTPP1, NEDD4L, SLC71A2, DZIP3, CYSTM1, RNF130, CCSER2, PITPNC1, SLC19A1, STXBP6, KCNK5, LGALS12, WNT7A, LITAF, AHI1, CTH, RCC2, UBE2W, TFRC, ALG14, MOSPD2, HEPH, EPDR1, MIMS2, PRKAA2, APOL2, SCAMP2, CAMK4, TSC22D1, TIAM1, HAGH, SLC7A2, MRPL12, CREBRF, SDHAF3, KCNJ10, CDK12, SLC25A21, CDC7, GABRA3, ACP3, MAP3K1, MOCS3, DNM3, MSN, SCARF1, GSTT2, RUNX1, ENG, NDUFAF5, COX11, DCT, PSMB2, CKMT1A, SPRYD7, SLX4IP, CABLES1, JPT1, MAN2B1, UTP4, RSBN1L, IL7R, UBE4B, FBH1, TBL1XR1, BAMBI, UBASH3B, CPE, DHX29, DYNLRB1, AFDN, GPR141, IRAG1, SARNP, CASP4, ITGAV, FAM3C, WRN, PLXND1, SEMA4C, TTC5, RPRD1B, TRIT1, HIVEP1, TRIP10, HMGN5, XPO7, OR2B2, TPM4, GABRA5, PDIA4, GP9, COPA, GRIK5, CCDC85B, AUTS2, CHMP4B, PTPRJ, TRAF5, MMP1, CZIB, SLC18A2, PLAGL2, GNG5, NEK2, ASPH, CALN1, EPHB4, TBCB, FAIM, LIAS, KCNQ5, TJP2, PTGR1, HP1BP3, PLP2, RAP1GAP2, TOP1, ZNF521, SIAH2, L3HYPDH, GPX4, SF3A3, TAOK3, THBS1, FAF2, CCDC88C, CBLB, F8A3, FDX2, CISH, INKA1, PKLR, ANAPC11, VASH1, GAB1, PLCB4, NDUFS4, LPAR4, PRKCB, CYP2S1, HAPLN3, UROD, GLCCI1, GABRB2, STXBP1, MUL1, H2AX, ASXL1, PPP1R14C, CTSA, PDK4, FRZB, GJA5, TGIF1, TMEM115, CCNJ, EDEM2, IRAK2, FPR3, TBXT, KCNK6, FBXO32, PDE4DIP, NAA20, COMMD2, KCNH2, TSPAN5, SEL1L3, KIAA1217, BCKDHA, AMBRA1, SERPINE1, HLA-C, FGF2, MOB3A, EYA2, SLC71A1, SPEN, BCHE, PRADC1, GLS, LRP8, CADPS2, ACER3, WRNIP1, DTWD2, TPCN1, NUDT8, CRLS1, DCPS, SLC35F2, RBL1, DLGAP4, NT5DC3, RNF11, FKBP9, ORC1, ANKRD36B, PARD3, MOCS1, MAPRE2, APOBEC3B, PDZD8, H1-3, TTLL4, TAX1BP1, TBC1D9, BTN3A2, ME3, FUCA2, CFAP410, ARF4, AGPAT2, BCL11A, FER, NCAM2, DDHD2, TNIP1, HINT3, ADGRV1, SLCO3A1, MCRIP1, HDAC5, APMAP, CREB3L1, SLC35H1, MLLT11, C16orf54, TRPC6, FCMR, ARL6IP5, CSF1, CDKN1A, USP9X, CDKN3, MFGE8, LGALSL, SNRPB, WDFY4, MEX3B, TLE1, PTPN21, SALL4, SMURF2, NRCAM, CAPN5, KIF3B, LXN, NTHL1, GNG2, SAMD9L, EMB, ZNF652, DNAJA4, IFITM2, GUCY1B1, ABCC1, CR1L, SPATS2L, GPC4, LCN2, KLHL36, ARFIP2, SDHB, MICOS10, GPI, CTBP1, LNX2, TMEM243, GRK6, GYS1, TMUB1, SAT1, ANTXR1, FAT4, ANKRD44, TSPY1, MRPL54, RAD51B, H2BC14, FMNL2, KDM4A, ROCK1, PAPPA, ZBTB16, TTLL11, ERO1A, UNC13D, C1GALT1, HBP1, TMC5, UQCC1, CD99, STX3, JAG1, SACK1G, PFKL, FHL3, ACADSB, MCOLN3, ADD2, SPARC, CFAP298, CLEC4M, CLCN6, TJP1, SPI1, RTCA, ATP6V1H, GOLGA8T, INPPL1, RNF217, GOLGA8J, HAX1, PABPC4, ERICH6, PHACTR1, AFF1, RBBP5, ASPA, DNMT3B, IL2RA, SSX2IP, CTNNAL1, CCDC169-SOHLH2, MLXIP, HPSE, IL17RC, NGEF, FOSL1, ZBTB7B, KPNA1, PIK3R5, NFYC, ISCA1, EREG, DCXR, CDCP1, SLC44A1, SLC45A3, DNAJC16, MYO3A, MATK, MYOZ2, DAB2, MCTP2, CEP85, POLR2I, NEU1, GET3, CEMIP2, CARMIL1, SLC19A3, SFT2D3, RCL1, RNF141, RAB22A, RINL, CDC25B, TMEM50A, MRPL37, RASGRP2, ZKSCAN7, CRYM, SMIM3, POLR1D, MDM4, AGO4, CSTA, TACC2, NECTIN1, TGIF2-RAB5IF, ACKR1, YTHDF1, HEXB, CD4, SUCNR1, STON2, ROR1, CFLAR, ADAMTS19, NEFL, BTG3, PABIR3, HMGCL, PCK2, YBEY, RALGAPB, PAQR8, ANKRD36C, GMNC, GSTM1, RNF168, UTRN, GDF15, SIGLEC10, BLCAP, KMT5A, QTMAN, GAGE1, BABAM2, SERINC2, SFXN5, UBA6, PAQR5, DDX19B, RB1CC1, BTK, BCL2, HBA1, SLC4A11, ELAPOR2, TSC22D2, CCDC82, LAMA3, MREG, TFEC, ACSS3, MS4A4A, FAM110A, DEPTOR, ZMIZ1, RACGAP1, PAF1, CCM2, PDE4D, IL24, GMPPA, CD2AP, ZNF644, RRP12, IFT52, F8A2, ZNF529, NBPF15, DTD2, AKR1C2, DNTTIP1, CYFIP2, GPX1, EIF2AK4, SAXO6, ZEB2, THOC5, IFNL2, CDCA3, GBE1, TRIM38, GAPT, ZNF407, KIAA0319L, PMPCB, C2orf66, XPC, PWP2, MFSD8, CLCA1, ESF1, SLU7, DOCK9, CREG1, FOXB1, CIDEB, PRUNE2, PADI3, PGM1, CTSC, FAXDC2, PCYOX1, HSPB1, CTTNBP2, IL18RAP, KRTCAP3, CDK6, FYTTD1, MSRB2, EIPR1, CSK, CACNA1A, CD74, DR1, IL18, GALNT5, PRKCI, CA1, MAST4, RAB32, CCDC177, IL1A, ITGA9, CSNK2A3, WDTC1, IGFBP2, MKKS, INSR, TLCD2, DNM2, VANGL1, MT1A, PHF14, PAXIP1, PCDHB5, GPCPD1, TTI1, AKAP9, TMEM233, MAL2, QRFPR, TTLL12, UBXN11, IDH2, CD37, PIGT, CORO1A, FYB1, LMBR1, KLF3, B3GALT6, SLC23A2, SLC35A3, ZFP41, ABLIM1, UBR4, ASH2L, CCDC50, MIER1, XPR1, RPL22L1, ARL16, ARHGDIA, NOSTRIN, LPAR5, TMEM41A, CRTAP, ATP5PD, GLRB, ERG, TXNDC11, CD47, PXMP2, TBC1D7, ST8SIA4, ATP6V1B2, ASPHD2, ZFP36, EGLN1, DCAF6, UBE2E2, TUBB1, CLVS2, SLC4A1, LOXL1, GPSM3, MACROH2A2, CAP2, PGRMC1, ABCA9, AKR7A2, CPEB4, TXK, BCL2L1, MME, TAC3, MED18, SEC23B, ATP6V1C1, KCNMB3, STYK1, LRRC40, TMEM63B, NDUFAF6, THRAP3, RNASE3, SESN2, FBN1, MARVELD1, SOSTDC1, VWA5A, DIAPH2, LONP1, CHD5, YTHDF2, LYZ, CSTF2T, GPS1, NEMP1, PARP15, TMSB15A, ANKRD30B, MTOR, CEP170, ZKSCAN3, CYSLTR2, TEAD1, STPG1, F2RL2, NDUFAF8, PTPRR, SLC2A6, TGFB1, MYOM1, CYP3A5, RALY, ASPNAT, SACS, POGZ, PLEK, EPOR, TBC1D22B, METTL3, DHDDS, SATB1, EIF2S2, SLC39A3, ST6GALNAC3, SPNS2, PHTF2, TMCO4, CAPN2, FRS2, DPH3, CASP2, THOC6, VAV3, EVI5, LRRC8C, GLIPR1, PROK2, APEX2, GP1BA, NOPCHAP1, PCMTD2, MS4A6A, CD33, AARS1, PCED1A, ACACA, ARL6IP6, LYVE1, PHF20, MPDZ, PPDPF, CHST11, RNF4, TMEM200A, PNRC1, SELP, POTED, DUSP5, AKIRIN1, ZNF398, MEAF6, PARP11, ALAS1, PDE8B, ANO10, ZSWIM6, PIK3R1, TPD52L1, PGPEP1, H4C4, ARSD, WDR53, RAP1GAP, EYA4, SOS2, MAP4, HACD1, MECR, RAB11A, HELLS, CSE1L, CMTM5, NLK, SKIL, CCL5, CAVIN1, LEF1, GSTA4, TMT1A, LYPLA2, NLRC5, LRRC8E, DUT, UQCRH, ABHD12, IL7, GOLGA8O, CFH, SERPINB6, CDH2, HBE1, SLC43A1, VCP, SRI, LMO3, ATP2A3, TPD52L2, SCP2, KCNK1, SLC6A9, FAM13B, CD55, LZTFL1, CDK5, IMPACT, EFHD2, BST1, KRT18, PRKAG2, SNX24, ABCB7, THUMPD3, OVGP1
Column: 10-1055-s-0040-1708483-s190562.xls-all_DEGs_FDR_0_05-Unnamed_14
Caption: (CaMK). 35 Expression of CAMKIV was reduced in Meg-01- GRIN1 −/− cells (FC -1.91; **Supplementary Microarray Excel Data File**)  Supplementary Microarray Excel Data File

Genes (1119): GLCCI1, AKAP9, MYOM1, IRAK2, APOL2, SAT1, CCR7, RELL2, PTPRK, C3orf80, EGR1, CTSB, CD109, BPHL, PDIA4, PDE3A, RIT1, MGMT, TBC1D7, YOD1, NMNAT1, EYA3, PLEKHH1, CRABP1, FHIT, PIGU, IL1A, TTI1, PLXDC2, ACKR1, OLIG2, NR2F1, ZNF730, NECTIN1, KCNMB3, JAKMIP2, CD68, RSAD2, EEF1A2, MKNK1, PAG1, TIGAR, STARD13, ACTR5, RNF4, CAMK4, PDE4D, TMX4, ELOF1, LPIN1, CD69, DYNC2H1, SETBP1, SPARC, PRTG, ATP7A, CDH11, GYG2, LY6G6C, LBH, NT5E, XPR1, IL1B, SLCO3A1, LPCAT1, DENND5B, NEMP2, MTHFR, CHAC1, GUCY1A2, TIAM1, SERPINI1, NEFL, OR2B6, SLAMF6, RTKN2, JAG1, BCL11A, APOBR, RNF19B, EIF2AK4, HJURP, DNAJA4, PGR, SNRPB2, TJP2, HPGDS, GABRA5, TM4SF1, CAV1, SEL1L3, GABARAPL1, PLCL1, CLCN5, SEC23B, TSPAN13, PDE9A, ZNF469, PTPRJ, MUC4, SLC7A8, PLPP3, ANKRD13C, RTF2, EPCAM, TMPRSS15, FAM111B, PKLR, MBNL3, CCL2, ATP2A3, FYB1, MAPRE3, ARSD, RAB44, KDR, MFN2, TGIF1, ADAM22, ACSS2, CAPN2, STX5, CKMT1A, ABHD12, APMAP, TINAG, ITGBL1, TEAD1, SPRR2A, LRRC8E, TRPC6, LDB2, MAGEC2, ELMOD3, CDS2, CPNE3, TSPAN33, ELAPOR2, RTCB, TFRC, PAQR7, NSFL1C, FHAD1, GNAI1, DLGAP1, LPAR6, CRLS1, NUCB2, PCNA, RAB38, CYSLTR1, STRN3, PRDM11, ADGRG1, NELFCD, PIK3R5, NAIP, NKX2-8, ANGPT1, ASXL1, S100A16, CTTNBP2, STRIP1, LGMN, RUNX1, CAPRIN2, H2AC21, DMD, RGS18, MAP3K5, FCER1A, ICAM2, FLI1, CABLES1, HMCN1, RHCE, LZTFL1, ABHD5, ZNF697, GABRB3, CHMP4B, HLA-DRA, FAIM2, CMPK2, NMU, NCF4, CNIH3, DLGAP4, WDR19, ARHGAP18, DOCK9, ACADSB, TMCO4, PKIA, TLR6, CYYR1, TOMM34, MAN1A1, MOCS1, MSRB2, IL23R, IFT52, EYA4, TSPY8, ZNF217, MRAP2, CLEC2B, GALNT5, PLXND1, PROK2, POMT1, IGFBP5, CXCL8, CC2D1B, C5orf47, USP24, H4C1, MARVELD1, PIK3CG, ROR1, ANXA3, GBE1, TMEM71, OVGP1, GP1BA, KCNQ5, RBM46, POTEE, CILK1, DDIT3, ATP6V0B, RLF, POTEI, AURKA, NDUFS4, DUSP9, BSDC1, TRERF1, BAMBI, HTR1F, INPP4B, BTN3A2, GPR141, FAT4, LYVE1, IL7, PGM1, HDX, ELK1, RPS6KC1, ATP2B4, HIVEP2, PDE8B, GJA5, HMGCS1, EIF2B3, PPIH, SLA, ARMH1, MYCN, ISYNA1, AASDHPPT, MRPL37, P4HA2, QRFPR, HEPACAM2, CTTN, ZSWIM3, NSMCE2, HECTD3, EPB41L3, ANKRD36C, OR4C13, CPE, CCDC50, UTRN, PCDHB12, MACIR, NEFM, PTPN21, LSAMP, ACSM3, TMSB15A, HDC, KCNJ10, TNFRSF9, ANKRD30B, PLA2G4A, ZNF521, SPATA2, CT83, NFS1, GUCY1B1, HCST, HBE1, SIRPA, CDCP1, SLC35H1, CD300A, PTPN1, MAB21L1, RHEX, IL1RAPL1, HEY2, ZEB1, ATP6V1C1, ANKRD10, SGCZ, FNDC10, CYP2S1, OSBPL9, WWC3, PTPN13, GTSF1, PRKCB, AGAP2, ZSWIM1, ST6GAL1, GRAP2, HSDL2, NDUFAF5, IL2RA, RFX7, UQCC1, SNX19, SELP, LRP12, EML5, TRAF5, KCNE3, TACC2, GOLGA8T, MCTP1, KLF3, NUP62CL, MAVS, AKR1C3, FNIP2, TJP1, SLC25A37, LTBP1, PCDHB16, CD74, CTH, TRHDE, APBB2, CTR9, NOSTRIN, CD59, SLC22A17, MIER1, GSS, SMIM26, UBE2H, CACNA2D4, PIEZO2, TP53INP1, GADD45A, ABCA9, CIMAP3, CD53, FOXP1, ASNS, DZIP3, CDK5RAP1, RHOBTB3, RAB3C, SLC6A9, PPP1R9B, NRCAM, PDE4DIP, PPP1R14A, BTBD3, SLC25A27, SPATA12, CYSLTR2, IL6ST, NXN, H2BC17, LOXL1, CPA3, SERPINE1, PROS1, TMEM163, ERMAP, CYSTM1, TPCN1, NLRP14, FHIP1B, LRRCC1, ARHGDIB, C20orf96, CLCN4, MEF2C, CFAP68, RAB27B, NGEF, STK26, RAD54L, MBOAT1, MFGE8, EFCAB14, ITCH, TMEM135, IL18, ABLIM1, CDK6, CRMP1, CSNK2A1, CLSPN, IL18RAP, FGFR1, FEZ1, KCNK1, MMP1, ACVR2A, MINDY2, TXK, NCBP2, MEX3B, PALLD, TRMT6, CORO1A, DENND2D, CELF2, RGS1, DZIP1, RAB22A, FNBP1L, FBXO32, SLC9A8, GPCPD1, PIK3R6, MTG2, ESF1, SNRPB, SLFN11, CDH12, KLF12, TARBP1, ANO10, FAIM, BCL2L11, TCP11L2, ZNF792, TLE4, GLRB, KLHDC8B, SOSTDC1, CHD5, SLCO2B1, NPR3, ENTHD1, UBASH3B, TGM2, TXNDC11, RRP12, HMGN5, C12orf75, GSDMC, TMEM63B, FBXO45, ADGRV1, NDUFAF6, HSPG2, FMNL2, IDH2, USP18, STX16, YPEL5, LAT2, CAMSAP2, SPTA1, CD200R1, RASSF8, RASGRP2, MAST4, TSPY1, WSB2, MFSD8, TUBB1, HIVEP1, WDFY4, GP9, TLCD1, MTX3, ADISSP, CCDC171, NFATC1, KCNMA1, KIAA0319L, SQSTM1, CECR2, TRANK1, RNF122, JPH1, STARD10, RINL, MYBL2, ARHGEF6, MSN, IGF2R, SNX5, DDHD2, SACK1A, S100A4, ATPAF1, HMBS, APOBEC3B, ARHGEF3, ALCAM, STOML2, CLCN7, VAT1, ZNF532, LAMA3, CHN2, EPS8, CLIP1, TREML2, RBP4, ADGRA2, SLC2A6, MMP2, OPTN, B3GALT6, SLC4A1, SLC66A1, NBAS, H1-4, MEIS1, LPAR4, GP6, LMO3, UBE2E2, PTBP2, SLC25A30, LRRC49, TTC28, CLVS2, SLC23A2, AQP3, AKR1C2, ERG, GNG2, MYO3A, B4GALT2, FDX2, KLF10, SCN9A, KIT, CD4, LAMTOR3, SNX24, EPB41L4B, LAIR1, TRNAU1AP, RAB11FIP1, TFEC, RFK, EHD2, NID1, LMBR1, PCMTD2, SACK1B, PXN, ZNF844, RGS5, MS4A4A, DUSP1, MDGA2, PDK1, APBB1IP, CFH, SLC19A1, CREBRF, SGK1, EPGN, PRKCA, FSCN1, VANGL1, ANKS1B, LCN2, OSBP2, KLF1, SLC38A6, VWA5A, AKR1C1, CBLB, ACP3, RRAGC, ATP1B4, FZD5, INSM2, KRT18, CD84, MYO6, PIGO, NDFIP2, PLCB2, KDELR3, POTEB, ATP8B4, PLEKHA6, RRBP1, TMEM50B, ST6GALNAC3, TNFRSF10A, GINS1, CCDC177, ROBO1, IFI16, FAM178B, EGLN3, LRRC3B, CCDC112, GABRB2, CLEC4M, PCDHB8, TMEM233, SAMD9L, PAQR8, JUN, DHX35, GDF3, PTPRR, BST1, GOLGA8N, EMB, KHDRBS3, EPB42, CRHBP, CCL5, SOS2, POTEF, ZNF841, ERRFI1, HPSE, SPTBN1, GMNC, GMFG, EREG, WASF2, LTF, ADCY2, DTD1, TMEM230, DCT, PLCH1, GJB2, TXNIP, DDIT4, LUM, CYP3A5, CYB5A, CALN1, MAD2L2, USP48, ZNF30, CRNKL1, SFXN5, ASPNAT, LRMDA, SENP5, TBC1D9, GNG12, IL3RA, BMERB1, ITGA2B, CCSER2, CPEB4, PLCB1, CSK, ATRN, MOSPD2, TOM1, IL24, PHLDA1, ANK1, ARHGAP24, ZBTB7B, ARHGAP15, SPATS2L, LPL, INPP1, ST8SIA4, MMP16, SNX10, SLC25A21, STK39, SERINC2, UCHL1, APOC1, IGSF10, SOS1, MCM8, TPD52L1, ID3, TMC5, SKIL, ARAP2, PPARD, GALNT17, POTEC, GPSM3, LEO1, GBP2, SLC44A1, OSER1, QNG1, PEDS1, SMYD3, NR4A2, PADI3, MPDZ, RGS9, ENTPD6, GLIPR2, MBNL2, SLC36A4, PCED1B, ST3GAL2, PSMB8, MLF1, RAD51B, TRPC4AP, SMIM3, TMEM26, UROD, RBL1, SNTB1, PPP1R3B, CASD1, MFHAS1, PCYT1A, SLC35D2, SIGLEC12, PLEK, ZNF613, KIF16B, BCL2L1, DHX29, MAL2, MCOLN3, FREM1, IFIT1, SMARCD2, IL33R, ANKRD36, ATP5ME, PLCG2, ACSS3, JADE2, DOCK4, RALGAPA2, KIAA0040, CISH, GSTM4, PRKAA2, CD44, TFPI, CSTA, CRISPLD1, PCDHB6, PLP2, AMY2A, CALCOCO1, DDX27, LGALS12, STPG1, C1orf21, SCIN, PLCB4, NHSL3, STAMBPL1, QPCT, NBR1, CD96, GNL2, CEMIP2, RALGAPB, RFLNB, CALB1, ADGRL3, PHTF2, STXBP6, PTPDC1, ZNF672, LITAF, ZC3H12C, ISM1, NDRG1, FKBP7, FRRS1, IL13RA2, CRY2, GOLGA8J, POTED, PTPN3, ARHGAP30, AIF1, PI4K2A, KIF21A, DCXR, TAC3, IL7R, CLYBL, EIF4E3, CRIM1, DDRGK1, RAP1GAP, FPR3, PLPPR2, UTP11, RNF144A, ITGA9, SCARF1, RADX, APOE, RAE1, IL6, LIMCH1, RBPMS, HLA-C, CAVIN1, PAPPA, XPC, ASPHD2, RAB27A, FAF1, ADAMTS19, DNAJB4, MYO1D, GALE, PCDHB13, SARNP, SLC2A1, STX3, NEDD4L, FBXL13, KLF6, DIAPH2, MKKS, PTK2B, ALAS2, ZNF804A, PDIK1L, CD47, GABBR1, ALG14, CDH2, MIMS2, GSDME, AMHR2, ID1, NLGN4X, VWDE, GRB14, CD38, GTF2B, ACP5, FAXDC2, CR1L, KIF3B, SLX4IP, FKBP9, SLC35F1, ARFGEF2, SULF1, PSMB9, GOLGA8O, BCHE, HMGCL, DENND5A, GNB5, HAPLN3, AK5, CSF1, BMP6, CLCA1, DGAT2, CDC14A, FCER1G, SLC37A2, GALNT13, PRUNE2, UBE4B, BTN3A3, ABCG2, BCAR1, XRN2, ACADM, DYNLT5, RILPL2, CX3CR1, GOLGA8R, TMEM212, NINJ2, FOXL2NB, NINJ1, POTEA, SNX25, TBC1D22B, SLC9A2, CD9, BCL6, ZBTB16, KIAA1217, EEIG2, CMTM6, GDF15, IRAG2, PRPF6, TPD52L2, TAF12, DIXDC1, GPR85, TNFSF10, RAP1GAP2, KDM6A, DOP1B, SLC22A16, ASB3, MCTP2, HEMGN, DST, INAFM2, DNMT3B, NCAM1, CRYM, PCDHB5, IGSF11, SLAIN1, ATP13A4, FOXJ3, INPP5D, LRIF1, EPOR, P4HB, TAP1, SERINC3, EPHB1, FMN1, POGZ, PCDHB4, PWWP3B, NCKAP1L, LPCAT2, AMIGO2, ZPLD1, GSTT2, H2AC8, TIPARP, SLC18A2, KREMEN1, IGFBP4, DPM1, AGO4, MAP1B, SUCNR1, SAMSN1, NUDT8, ERP27, GFOD1, TM9SF4, PLIN2, ANKRD36B, FBN1, SAXO6, BRINP3, ARL4A, GAMT, SEL1L, SLC29A4, EPDR1, TSPY10, DIAPH3, SCGB3A2, MSI1, CASKIN2, NTS, VPREB1, NT5C2, ATXN1, GPC4, CLIC2, GCA, CDC14B, ZBTB38, TSPY3, SHISA6, MUL1, STC1, RAB31, MOB3A, ITGAM, SCML1, IL21R, LEKR1, ALOX5AP, PEDS1-UBE2V1, NTRK3, CIDEB, RXFP1, STRIP2, WDR53, LDLRAP1, CTNNAL1, WDR45B, FHL3, THRAP3, VASH1, USP28, RB1CC1, TESPA1, RSBN1L, ETS2, LRRN3, CCR4, GPR174, WDTC1, NRIP1, UBXN7, SAMD5, KEL, WNT7A, PGBD2, ARHGEF5, SLC24A3, MED8, OR2B2, NRIP3, SLC2A5, TMEM200A, TLE1, LRIG1, SLC25A13, HBZ, KLRC3, GPR155, KIF2C, MME, RASSF2, OR2AT4, CYP1B1, DDC, ZNFX1, ARRB2, PTPRF, ZNF260, CAPG, ITGA4, B3GNT5, ANPEP, TSPAN5, DPYSL2, SGIP1, CMTM5, DHDDS, CACNA1A, SDC3, STK35, PTPN22, CBFA2T2, HBP1, AXL, SLC4A11, LONP1, SESN3, GLIPR1, RHD, DSTN, FAM171B, EFHC2, PARP15, LCP2, HK1, SLC25A42, NT5DC4, SAMD3, OR4K13, RPRD1B, CCDC141, FCMR, GCLM, HPGD, C2orf66, GNE, LST1, CTSA, CEP85, FOXA2, SSX2IP, PLEKHG2, CMTM7, RAVER2, PDGFD, ITGB2, POLE4, TMEM243, XYLT1, TRIM22, TMEM273, HACD4, GNPDA1, MANF, ITPA, TSPY2, BNIP3L, CYFIP2, SERPINB9, ALDH1A1, GAPT, CDHR1, HEY1, ICOS, LPAR5, LRP11, GNG5
Column: 10-1055-s-0040-1708483-s190562.xls-DEGs_with_FC_1_5-Unnamed_14
Caption: (CaMK). 35 Expression of CAMKIV was reduced in Meg-01- GRIN1 −/− cells (FC -1.91; **Supplementary Microarray Excel Data File**)  Supplementary Microarray Excel Data File

Genes (415): NMU, ESF1, PDE3A, CCL2, CD200R1, PCDHB6, ALOX5AP, STC1, HEY2, GINS1, TGM2, ZNF532, MTX3, IL18, CRYM, DYNC2H1, ARAP2, GBE1, CYP3A5, ARHGAP30, CPA3, HTR1F, CX3CR1, NT5E, ATP8B4, TGIF1, QPCT, ANKRD10, MAPRE3, DOCK9, FCER1A, POTED, ALDH1A1, ERP27, TRPC6, GSTT2, PIEZO2, CEMIP2, NFS1, PTBP2, ACSM3, AXL, PLIN2, KLF12, C3orf80, PTPN22, MS4A4A, ZNF792, LY6G6C, RASSF8, GPR141, PRKAA2, SLC4A11, FBXO32, FREM1, C2orf66, UTRN, CRLS1, LTF, IL1B, OR2B6, ATP1B4, RAB27B, C1orf21, APBB2, PCED1B, GTSF1, CMPK2, KIAA1217, TPD52L1, POTEC, TSPY1, PTPN3, KIAA0040, SELP, RAB31, NCAM1, TUBB1, KCNE3, POTEF, ERRFI1, SLC2A5, CD300A, CALB1, RAB11FIP1, FHIT, RGS18, CLCN5, TSPY2, INPP4B, TRMT6, ARL4A, HEMGN, SLC37A2, PCDHB5, QNG1, SLCO3A1, AKR1C3, SERINC2, HCST, ELAPOR2, CDS2, EPB41L4B, ABCG2, SLCO2B1, IL6, ERMAP, BCL11A, JUN, POTEE, DCT, RBM46, RAP1GAP2, ZPLD1, GOLGA8O, MBNL2, TMEM243, CAV1, AKR1C2, ADGRG1, THRAP3, LRRC3B, NLGN4X, LPAR6, LIMCH1, KDR, CR1L, EPHB1, AMHR2, CCR4, PSMB9, IL18RAP, CACNA1A, CHD5, GSDMC, CD4, EREG, NUP62CL, CTTNBP2, ANGPT1, NEFL, SACK1A, PGR, ID3, ISYNA1, CSTA, ZNF613, PIK3CG, ADGRL3, CDH2, ADCY2, NTRK3, RXFP1, STX3, ST8SIA4, LRRN3, IL13RA2, PCDHB16, CMTM5, GPR85, UROD, TRANK1, SLC35D2, BCAR1, ATP13A4, AIF1, TSPY3, SAMD3, LCN2, JAG1, LUM, FHAD1, MYO1D, GDF15, MTG2, RHCE, TJP1, NID1, RALGAPA2, MAL2, JPH1, AKR1C1, ABLIM1, IL1A, MFGE8, PDE9A, ZC3H12C, SGK1, SLAMF6, LPAR5, CLEC4M, VANGL1, DST, HBZ, LRRC49, LRIF1, HDX, ADGRV1, CDCP1, AMIGO2, MMP2, SNTB1, KLHDC8B, LST1, ACP3, CYFIP2, CXCL8, ITGBL1, ARHGAP15, CD9, ICOS, ADAM22, EYA4, FMNL2, NCF4, CIDEB, TSPY10, SQSTM1, DMD, IGSF11, SLC18A2, GABRB2, ITGB2, GMNC, GBP2, GYG2, CNIH3, FAIM, TMPRSS15, SMIM26, ZNF841, TESPA1, GABRA5, CORO1A, EGR1, TLE4, SLA, RAB38, PLP2, CD69, HBE1, HEY1, TAP1, PALLD, IL1RAPL1, DUSP1, GABBR1, SLC22A16, TEAD1, ENTPD6, PLXDC2, GABARAPL1, MPDZ, IL21R, TMEM71, SLC25A30, PDE4DIP, IDH2, LGALS12, TCP11L2, SLC9A2, TIAM1, GOLGA8R, IL7, S100A16, CISH, PLPPR2, EPB41L3, CCR7, POMT1, SLC7A8, TFEC, GALNT5, HEPACAM2, BRINP3, SENP5, CD59, IRAK2, GOLGA8T, DENND2D, VAT1, ID1, STXBP6, GSDME, SIGLEC12, GUCY1B1, CPEB4, PTPRK, GALNT17, PRKCB, LDB2, BCHE, GNAI1, CBFA2T2, DTD1, HPGD, FCER1G, FAXDC2, CYSLTR2, TMEM200A, PROK2, NEFM, TREML2, LBH, IGSF10, JAKMIP2, NR2F1, PAQR7, MEF2C, PLEK, CYSLTR1, FNBP1L, XYLT1, STARD13, CRABP1, SSX2IP, PDE4D, LPCAT2, CRISPLD1, PARP15, FYB1, TMEM233, CALCOCO1, ST3GAL2, S100A4, MCTP1, GOLGA8N, LTBP1, PDE8B, VWDE, BCL2L11, TRHDE, GLIPR1, GUCY1A2, PRTG, MAP1B, C5orf47, HPGDS, GOLGA8J, PLCL1, CECR2, POTEI, SLAIN1, SCN9A, IL33R, SLC24A3, CIMAP3, SCIN, ACSS3, GMFG, KIF21A, RGS9, ZNF844, APBB1IP, MCOLN3, ALAS2, PLCH1, LYVE1, ANKRD36B, MYO3A, CALN1, LSAMP, PDIK1L, KCNMB3, DLGAP4, SULF1, EHD2, SNX5, SERPINE1, NLRP14, SEL1L3, DDC, SOS1, QRFPR, ALCAM, GP1BA, LOXL1, TSPY8, RAP1GAP, SLC4A1, MAB21L1, SLC6A9, MDGA2, SLFN11, RSAD2, ANPEP, AK5, RTKN2, GAPT, PWWP3B, PCDHB13, ANKRD30B, MIMS2, NOSTRIN, VWA5A, CLVS2, HMGCS1, PLEKHA6, PAG1, HLA-DRA, OR2AT4, SPTBN1, ZEB1, RASSF2, DYNLT5, CYSTM1, POTEB, ARSD, GJB2, LMO3, ZNF30, CDHR1, IL2RA, APOE, CD96
Column: 10-1055-s-0040-1708483-s190562.xls-DEGs_with_FC_2-Unnamed_14
Caption: (CaMK). 35 Expression of CAMKIV was reduced in Meg-01- GRIN1 −/− cells (FC -1.91; **Supplementary Microarray Excel Data File**)  Supplementary Microarray Excel Data File

Paper: PMC7286128
